Gene lists read by software from the paper's tables and supplementary files (Rummagene). Names were converted to human gene symbols, whatever the organism studied; row order is not kept.

Genes (77): ANXA1, ANXA2, ANXA4, AP1B1, AP2A1, AP2A2, AP2B1, AP2M1, AP3M1, ARF4, ARL6IP5, ARL8A, BCAP31, CALR, CANX, CHMP4B, CKAP4, CLIP1, CLTC, COPA, COPB1, COPG1, DYNC1H1, DYSF, ESYT1, EXOC2, EXOC3, EXOC8, FLOT1, GAPDH, GOLT1B, GULP1, HSPA8, KIF2A, KIF5B, LAMP1, LMAN2, MYH14, MYL9, MYO1B, MYO1C, MYO1D, MYO1E, MYOF, PACSIN3, RAB10, RAB11B, RAB14, RAB15, RAB18, RAB1A, RAB1B, RAB2A, RAB35, RAB5A, RAB5B, RAB5C, RAB6A, RAB7A, RAC1, RER1, RRAS2, SEC22B, SNAP23, SNX9, STX11, STX12, STX7, SURF4, TGOLN2, TINAGL1, TMED10, TMED9, USO1, VAPA, VAPB, VPS45
Column: v1.xml-Table_1-Gene_Symbol

Genes (41): ADAM10, APMAP, ARL6IP5, CKAP4, CLIP1, DCAF7, DNAJA1, DRG1, DRG2, ESYT1, EXOC2, EXOC3, EXOC8, FLOT1, GULP1, HSPA5, KIF2A, MYH11, MYH14, MYL9, MYO1B, MYO1D, MYO1E, NCKAP1L, NCLN, PHB2, PTPRD, RAI14, REEP5, RSU1, SEPTIN7, SIGLEC6, SNAP23, SNX9, STEAP4, STX12, STX7, SYPL1, VAPA, VAPB, WDR37
Column: v1.xml-Table_2-Gene_Symbol

Paper: PMC3277652
